Paper: PMC12204813
Source: Rummagene, which extracts columns of genes from supplementary tables. Genes are given as human symbols even where the study used another organism, and not in the table's order.

Column: bi-15-30585-s001.pdf-3-Gene
Genes (8): E2F1, E2F2, E2F3, E2F4, E2F5, E2F6, E2F7, E2F8
